Paper: PMC7166082
Source: Rummagene, which extracts columns of genes from supplementary tables. Genes are given as human symbols even where the study used another organism, and not in the table's order.

Column: main.nxml--RPE
Caption: TP53 loss is an important early step during tumorigenic growth (Figures 1B and S2; **Tables 1**)  Genome-wide Screen HitsNF2PTENPTPN14TSC2SERPINB2TMEM184ATHRAP3TCEAL7FRYLNAPBGOLGA8BABCA9C6orf222PRAMEF8RSPH10B2PDCD7AHRDDOCAP1PVALBSYNGR2TEX19RAD52SLC9C2
Genes (12): AHR, AMOTL2, CDKN2B, FRYL, KEAP1, LRRC24, NF2, OR8J1, PDCD10, PTPN14, TAOK1, TP53

Column: main.nxml--RPE_1
Genes (32): ACTG1, AHR, AMOTL2, ARIH1, ARNT, ARRB2, CAND1, CUL3, CUL5, DCUN1D3, FRMD6, FRYL, KCTD10, KCTD5, KEAP1, KLHL21, LATS1, NF2, PRKACA, PTEN, PTPN14, RNF146, RNF19A, RNF7, SAV1, SOCS6, TAOK1, TNFAIP1, TSC1, TSC2, UBE2F, UBE2M

Column: main.nxml--RPE_3
Genes (24): ABCA9, AHR, BNIP5, CAP1, DDO, FRYL, GOLGA8B, NAPB, NF2, PDCD7, PRAMEF8, PTEN, PTPN14, PVALB, RAD52, RSPH10B2, SERPINB2, SLC9C2, SYNGR2, TCEAL7, TEX19, THRAP3, TMEM184A, TSC2
